Gene lists read by software from the paper's tables and supplementary files (Rummagene). Names were converted to human gene symbols, whatever the organism studied; row order is not kept.

Genes (5): HSPA8, GOPC, HSPA9, MPDZ, SNX27
Column: pone.0088529.s001.docx-0-Short_name
Caption: tail of the SSTR5, including the PDZ ligand motif (supporting information; Figure S1 in **File S1**)  Figures S1–S4 in Supporting Information File S1. Figure S1. Purification of SSTR5 interacting proteins. 293 cells were lysed in RIPA buffer; cleared lysates were subjected to affinity chromatography on control peptide conjugated beads (GKAP C-terminal PDZ ligand; left lane) or SSTR5 C-terminal peptide (right lane). Purified proteins were separated by SDS gel electrophoresis, followed by staining with Coomassie Brilliant Blue. Bands that were specific to the SSTR5 sample (see arrows) were cut out, digested by trypsin, and analyzed by mass spectrometry. Identity of these bands is shown in the table. Note that sorting nexin 27 constitutes one of the strongest bands; MPDZ (also known as MUPP1) was not considered further because the band was very weak. Figure S2. Expression pattern of SSTR5 interacting proteins. Cell lines and tissues relevant to SSTR5 function were prepared and lyzed in RIPA buffer; equal amounts were analyzed by Western blotting using the antibodies indicated. Figure S3. HEK293T cells were cotransfected with SP-RFP-SSTR5 and SNX27-GFP (A) or PIST-GFP (B). The localization of the proteins in the cell was detected in live cell imaging experiments using a Perkin-Elmer Spinning Disc Microscope. Note the high amount of colocalization of SNX27 with the receptor in A, and the almost perfect colocalization with PIST in B. Scale bar: 10 µm. Figure S4. Live cell imaging of Kaede-PIST. 293 cells expressing Kaede-tagged PIST were mounted on a live imaging stage (37°C; 5% CO2) of a spinning disc confocal microscope. A single cell was irradiated in the area indicated by a circle (time 0:00 minutes) by a short (25 cycles of 20 msec each) 405 nm laser pulse, thereby converting green Kaede fluorescence to red. The cell was then imaged for 14 minutes, using settings for green (A,C,E,G,I,K,M,O) and red (B,D,F,H,J,L,N,P) fluorescence. Note that most of the red fluorescent signal stays in the irradiated area during the observation period, whereas only some signal moves out to the other Golgi-like structures which are labeled by green fluorescence.(DOCX)  Click here for additional data file

Paper: PMC3921201
